Paper: PMC4459121
Source: Rummagene, which extracts columns of genes from supplementary tables. Genes are given as human symbols even where the study used another organism, and not in the table's order.

Column: 13578_2014_212_MOESM2_ESM.docx-0-Gene_Symbol
Caption: A change of 1.3–**2**  Additional file 2: Table S1: Up-regulated proteins were identified by a SILAC-based proteomic approach. Table S2. Down-regulated proteins were identified by a SILAC-based proteomic approach. (DOCX 37 KB)
Genes (46): LRP1, UBE2N, CLIC4, AP2B1, FLNB, DDB1, AP1B1, PSMC3, HIBADH, CDK1, ACTC1, AHNAK, CTSD, MYOF, GANAB, H2AC18, RTN4, ACTN4, NRAS, SFXN1, PDCD6IP, S100A11, SNX3, FN1, PRDX5, RRBP1, MRC2, PAFAH1B2, ACO2, CANX, NEDD4, MYH9, MYO1C, DYNC1H1, OGDH, ATP1A1, CSPG4, ASS1, TUBA1A, ENO3, ALDH2, PLS3, CALM3, GSN, MCM5, ATP6V1A

Column: 13578_2014_212_MOESM2_ESM.docx-1-Gene_Symbol
Genes (53): RPS9, RPL18A, RPS27L, RPL9, RACK1, RPS17, RPS3, RPS14, RPS23, RPL23, RPL31, RPL30, RPL5, RPL24, RPL36, RPS11, RPS7, RPS25, PSAT1, RPS20, RPS10, EPRS1, RPS24, RPL32, RPS13, RPL8, RPS18, RPS12, RPL7A, RPS16, RPLP0, RPS5, RPL23A, RPL15, NUCLEOLIN, RPSA, RPS8, RPL13A, RPL12, RPL26, RPS15, RPL38, PKM, RPL35A, SHMT2, RPL17, RPS4X, RPS15A, RPL27, RPS19, RPL28, RPS2, RPL10A

Column: 13578_2014_Article_212.nxml--Gene_symbol
Caption: A change of **1**  Up-regulated proteins were identified by a SILAC-based proteomic approachFN1CTSDGSNASS1PRDX5CSPG4ENO3MRC2NEDD4MYOFAHNAKLRP1RTN4ALDH2PLS3ACO2HIBADHMCM5OGDHAP2B1DYNC1H1HIST2H2AA3PSMC3DDB1SNX3ATP6V1AMYO1CNRASATP1A1ACTC1BTF3IPO7PDCD6IPCDK1CLIC4
Genes (35): MYO1C, FN1, HIBADH, MYOF, DDB1, IPO7, OGDH, H2AC18, ASS1, AP2B1, DYNC1H1, PRDX5, AHNAK, ATP6V1A, PLS3, CTSD, CLIC4, NRAS, ACTC1, SNX3, BTF3, GSN, ALDH2, PDCD6IP, CDK1, RTN4, MRC2, MCM5, ENO3, ATP1A1, PSMC3, ACO2, NEDD4, LRP1, CSPG4
